Paper: PMC6386448
Source: Rummagene, which extracts columns of genes from supplementary tables. Genes are given as human symbols even where the study used another organism, and not in the table's order.

Column: pone.0212370.s008.xlsx-variants-GENE
Caption: sequencing, no pathogenic genomic alteration was detected in all exons of 160 cancer-related genes (**S2 Dataset**)  Next-generation sequencing for 160 cancer-related genes including TSC1 and TSC2.(XLSX)  Click here for additional data file
Genes (154): ABL1, ACP2, ACTR1A, AKT1, AKT2, ALK, APC, ARHGEF1, ARID1A, ARID2, ASXL1, ATM, ATRX, BCL6, BCOR, BIVM-ERCC5, BRAF, BRCA1, BRCA2, BRIP1, BTK, BUB1B, C12orf43, CADM1, CARD11, CBL, CBLB, CD79B, CDC73, CDH1, CDK12, CDKN2A, CIC, CREBBP, CSDE1, CSF1R, CTNNB1, CYLD, DDB2, DDR2, DERL3, DICER1, DNMT3A, ECT2L, EGFR, EP300, EPCAM, ERBB2, ERBB3, ERBB4, ESR1, EVI2A, EZH2, FANCA, FANCD2, FANCE, FAS, FBXO11, FBXW7, FGFR2, FGFR3, FLCN, FLT3, FLT4, GABRA2, GATA2, GATA3, GNA11, GNAQ, GNAS, GNB3, GPC3, GRIN2A, H3-3A, H3C2, HIVEP1, HMGXB3, HNF1A, HPDL, HRAS, HSPH1, IDH1, IDH2, IKZF1, IL7R, JAK1, JAK2, JAK3, KDM6A, KDR, KIT, KMT2D, KRAS, MAP2K1, MAP2K2, MAP2K4, MAP3K1, MAP4K3, MDM2, MEN1, MET, MLH1, MSH2, MSH6, MTOR, MUTYH, NF1, NF2, NFKBIA, NOTCH1, NOTCH2, NPM1, NTHL1, PA2G4, PAFAH1B3, PAX5, PBRM1, PDGFRA, PHF6, PIK3CA, PIK3R1, PMS2, PRDM1, PRKAR1A, PTCH1, PTEN, PTPN11, RAC1, RAVER2, RB1, RET, ROS1, SDHB, SETD2, SF3B1, SLC7A8, SMAD4, SMARCA4, SMARCB1, SMO, SRC, STK11, SUFU, TENT5C, TERT, TMEM43, TNFAIP3, TNFRSF14, TP53, TSC1, TSHR, WT1, XPC, ZNF276
